Paper: PMC5423994
Source: Rummagene, which extracts columns of genes from supplementary tables. Genes are given as human symbols even where the study used another organism, and not in the table's order.

Column: 11695_2016_2477_MOESM1_ESM.docx-0-Gene
Caption: the groups. To ensure that SAT biopsies are not contaminated with dermis tissue, keratin **1**  (DOCX 17 kb)
Genes (21): ADIPOQ CASP3 CCL3 CD3E CD40 CD68 CDH5 CIDEA FGF1 HLA-DRA IGF1 IL10 IL1B IL6 IRS2 KRT18 PLIN1 PPARG SLC2A4 UBC VEGFC

Column: 11695_2016_Article_2477.nxml--Unnamed_3
Caption: blood glucose, and CASP3 expression and a negative correlation with IGF1, PLIN1, PPARG, and SLC**2**  Correlations and elastic net regression for TNF gene expression in post-obese SATGene expressionADIPOQCASP30.180.14CD3ECD40CD68CIDEAFGF1HLA-DRIGF1IL10IL1BIL6IRS2PLIN1PPARGSLC2A4VEGFC
Genes (11): ADIPOQ CD3E CD40 CD68 CIDEA FGF1 IL10 IL1B IL6 IRS2 VEGFC
